Paper: PMC6233536
Gene lists read by software from the paper's tables and supplementary files (Rummagene). Names were converted to human gene symbols, whatever the organism studied; row order is not kept.

Column: 12967_2018_Article_1682.nxml--Factors
Caption: was applied to estimate the prognostic value of each gene. As presented in Table **2**  Univariate and multivariate Cox regression analyses of the risk genes for non-small cell lung cancer brain metastasisUnivariate analysisBMI1POU5F1KLF4SMOJAG1SPARCST6GALNAC5SNAI1TNFCXCR5GFAPDYNC1LI2MMP3CDH2EGFRVCANHGFCTNNB1CXCR4KIF3AGPM6AHBEGFCXCL13TGFB2PLP1TWIST1PTGS2BPTFFABP7GAP43PMP2UGT8GPM6BFAM107AIL8MMP9Multivariate analysisbGrade
Genes (36): BMI1, BPTF, CDH2, CTNNB1, CXCL13, CXCL8, CXCR4, CXCR5, DYNC1LI2, EGFR, FABP7, FAM107A, GAP43, GFAP, GPM6A, GPM6B, HBEGF, HGF, JAG1, KIF3A, KLF4, MMP3, MMP9, PLP1, PMP2, POU5F1, PTGS2, SMO, SNAI1, SPARC, ST6GALNAC5, TGFB2, TNF, TWIST1, UGT8, VCAN
